Paper: PMC13479306
Gene lists read by software from the paper's tables and supplementary files (Rummagene). Names were converted to human gene symbols, whatever the organism studied; row order is not kept.

Column: v1.xml--Target
Genes (9): CD163, CD4, CD44, CD80, CD86, CD8A, GATA3, MRC1, PTPRC
